Paper: PMC9280835
Source: Rummagene, which extracts columns of genes from supplementary tables. Genes are given as human symbols even where the study used another organism, and not in the table's order.

Column: fmolb-09-900947.nxml--Name
Caption: al., 2014; Wu et al., 2015; Ngan et al., 2017; Atashrazm and Ellis, 2021 (**Table 1**)  pTyr proteins enriched in ΔCK2β MCF10A and localized in adhesion complexesFAK1PRAG1ACK1p130CASPAX1GIT1SrcFLT1/4JAK1GSK3AEPHA2PARD3LPP
Genes (10): EPHA2, GIT1, PAX1, JAK1, GSK3A, PARD3, PTK2, LPP, TNK2, PRAG1
